Paper: PMC7215775
Gene lists read by software from the paper's tables and supplementary files (Rummagene). Names were converted to human gene symbols, whatever the organism studied; row order is not kept.

Column: ijms-21-02825.nxml--Amplification
Caption: through cBioPortal (www.cbioportal.org) and the Cancer Cell Line Encyclopedia (portals.broadinstitute.org/ccle) and are presented in **Table 1**  Molecular characteristics of seven bladder cancer cell linesERBB3FGFR3CDKN2ACDKN2BMTOR
Genes (5): CDKN2B, CDKN2A, ERBB3, MTOR, FGFR3
